Paper: PMC13772461
Gene lists read by software from the paper's tables and supplementary files (Rummagene). Names were converted to human gene symbols, whatever the organism studied; row order is not kept.

Column: 12864_2026_13272_MOESM2_ESM.xlsx-Table_S2-Unnamed_7
Genes (125): ENTREP3, STK3, ADGRB1, KCNS2, FDPS, SLC52A2, SACK1H, PBXIP1, PTK2, HGH1, LY6D, EFNA1, PKLR, KCNN3, LY6H, YWHAZ, ZBTB7B, THEM6, AZIN1, COMMD5, GSDMD, ADAM15, PLEC, VPS28, DENND3, SLURP1, SHARPIN, ZNF696, SCAMP3, HCN3, SPATC1, KIFC2, PPP1R16A, GRINA, KRTCAP2, CCDC166, CKS1B, GBA1, CATSPERQ, EFNA4, JRK, ZNF623, RGS22, THBS3, ARC, OSR2, ARHGAP39, MUC1, EEF1D, TSNARE1, NAPRT, SCRT1, GFUS, WDR97, SLC39A4, TIGD5, GPAA1, LRRC24, TOP1MT, TONSL, PARP10, LRRC14, GRHL2, HSF1, IQANK1, LYPD2, POLR2K, FLAD1, NRBP2, ZNF706, CLK2, ANKRD46, LYNX1, SCRIB, ZFTRAF1, LY6E, DPM3, RUSC1, MROH6, RHPN1, NCALD, EPPK1, BOP1, PMVK, OPLAH, ADCK5, BAALC, VPS13B, CYP11B1, CPSF1, TRIM46, GML, ZNF7, MAF1, EFNA3, FOXH1, PYCR3, GPIHBP1, EXOSC4, ZC3H3, MAPK15, MTX1, CYC1, GLI4, SPAG1, RNF19A, MAFA, SHC1, SLC50A1, SLC33A2, DCST1, ASH1L, NIPAL2, PSCA, FBXL6, GPR20, RECQL4, SLC45A4, MROH1, GPT, FBXO43, ATP6V1C1, SCX, DGAT1, PUF60
